Paper: PMC10839265
Gene lists read by software from the paper's tables and supplementary files (Rummagene). Names were converted to human gene symbols, whatever the organism studied; row order is not kept.

Column: mmc1.pdf-0-Unnamed_0
Genes (20): APOBEC3A, APOBEC3B, BST2, CDKN1A, CH25H, CHAMP1, ELL, ELL2, HMOX1, IFIT3, IFITM3, ISG15, NLRC4, NOD1, PML, SAMHD1, SLFN11, TLR7, TLR9, TSPO

Column: mmc1.pdf-1-KPNA1
Genes (25): APOBEC3F, AURKB, CALCB, CDK9, CHMP3, ENO1, GBP5, HAMP, HERC5, IFI44, IFIT1, IFITM2, LGALS3BP, MX2, NFKBIA, NLRP1, PSAT1, RNASEL, RPRD2, RSAD2, SERINC3, TLR3, TREX1, TRIM11, TRIM21

Column: mmc1.pdf-2-PAF1
Genes (21): APOBEC3C, APOBEC3D, APOBEC3H, AURKA, CDK1, CDK2, CDKN1B, CNP, CTR9, EIF2AK2, IFITM1, MAVS, MOV10, MX1, OAS3, RNF114, RTF1, SERINC5, TRIM22, TRIM26, ZC3HAV1

Column: mmc1.pdf-3-CPSF6
Genes (9): APOBEC3G, CCNE1, CCNE2, IFI16, KPNA2, TRIM28, TRIM32, TRIM5, UHRF1
